Paper: PMC8283568
Gene lists read by software from the paper's tables and supplementary files (Rummagene). Names were converted to human gene symbols, whatever the organism studied; row order is not kept.

Column: fpubh-09-678856.nxml--Protein_ID
Caption: and 16 Gy mice using DIA-MS. The analysis identified and quantified 499 proteins (Supplementary **Table 1**)  Significantly deregulated serum proteins in heart-irradiated miceABCD1AHSGALDOAALDOBAPCSAPOA2APOA4APOBAPOC1APOEC1QCC2CD2LC3C4BC5CDH5CFBCFHCFICNTN1CPCSF1RDNAJA1ECM1EGFRF2FETUBFGAFN1GCGSNH2-Q10HBAHBB-B1HPHPXIG HEAVY CIGGIGH-3IGHMIGKITIH1ITIH2ITIH3ITIH4KRT1KRT13KRT73LCP1LIFRLRRTM4LUMMAN2B1MBME2MUG1MUP2NFIBPDE4APKMPLA2G7PLGPLTPPON1POSTNPRDX2PZPSERPINA1ASERPINA1BSERPINA1DSERPINA3KSERPINA3NSERPINC1SERPIND1SERPINF1SERPINF2SERPING1SLC9A3R1THBS1THBS4TTRVTN
Genes (69): CSF1R, FGA, ALDOB, KRT1, CFI, PLA2G7, NHERF1, APOE, SCN2A, APOA2, C5, SERPING1, TTR, PKM, GSN, LRRTM4, PLG, APOB, CFB, ECM1, DNAJA1, THBS1, F2, CNTN1, C2CD2L, APCS, PON1, SERPINF1, IGK, EGFR, C1QC, GC, MB, APOC1, ITIH4, PDE4A, FETUB, C3, KRT13, POSTN, C4B, HP, KRT73, LCP1, THBS4, CP, ABCD1, PRDX2, ME2, CDH5, ITIH3, APOA4, SERPINC1, SERPIND1, FN1, HPX, CFH, PLTP, SERPINF2, ITIH1, LIFR, ALDOA, PZP, AHSG, LUM, VTN, NFIB, MAN2B1, ITIH2
